Paper: PMC10543838
Gene lists read by software from the paper's tables and supplementary files (Rummagene). Names were converted to human gene symbols, whatever the organism studied; row order is not kept.

Column: 12935_2023_3061_MOESM6_ESM.xlsx-Sheet1-Supplementary_Table_5_The_prognostic_values_of_71_ECM_genes_in_HGSOC_patients
Caption: serves as a robust prognostic stratification predictor across the most prevalent malignancies (Supplementary Fig. **S6**)  Supplementary Material 6
Genes (71): CSF2, ELN, COL8A1, SERPINI2, SEMA3D, PDGFA, FSTL3, MUC13, SERPINF1, CXCL13, AEBP1, HCFC2, CXCL2, IGF1, C1QTNF3, COL11A1, VWA3A, CCL17, CST6, WNT9A, ADIPOQ, SPOCK1, MMP11, FASLG, ADAMTSL1, FBLN2, ASPN, PODN, MFAP4, HSPG2, COL8A2, MGP, TIMP3, CXCL14, SERPINA10, SEMA4F, CCL13, COL5A2, FN1, FSTL1, ADAMTSL4, COL3A1, CILP2, NYX, CRISPLD2, TGFB3, COL10A1, LAMB1, SPARC, CXCL11, SVEP1, COL5A3, FBN1, IL12B, SFRP2, IFNG, ANGPTL2, CCL28, CTHRC1, PAPPA, IL17D, PLXNA1, TGM7, LTA, CXCL10, FAM20C, LOXL4, MATN3, ADAMTS15, COL13A1, COL5A1

Column: 12935_2023_3061_MOESM4_ESM.xlsx-Sheet1-Supplementary_Table_4_The_forward_and_reverse_primers_for_qRT-PCR
Caption: the cluster with increased ECM gene expression had a much worse prognosis (Supplementary Fig. **S4**)  Supplementary Material 4
Genes (16): MGP, HCFC2, CXCL11, WNT9A, LTA, FAP, NYX, PLXNA1, TGM7, SERPINA10, GAPDH, CXCL13, COL8A2, LOXL4, PAPPA, CST6

Column: 12935_2023_3061_MOESM3_ESM.xlsx-Sheet1-Supplementary_Table_2_Summary_of_1027_human_ECM_genes
Caption: and two distinct modification patterns were revealed in metadata (Fig. 2B and Supplementary Fig. **S3**)  Supplementary Material 3
Genes (1023): FGF10, IMPG1, ADAM17, FREM2, WNT16, PCOLCE2, PDGFA, FGF9, IL17A, MSTN, MMP14, VCAN, NTNG2, CTSG, AMBN, LAMB1, TGFB1, TIMP3, MUC15, IGFBP2, ADAMTSL4, TMPRSS15, CCL20, CHAD, ANGPTL2, LGALS1, MUC19, IFNE, GPC6, ANGPTL3, IFNA5, FBN3, MUC13, INTS14, CSPG4, ITIH1, S100A9, FGF18, IL17B, NCAN, ANXA13, CCL15, IBSP, CST11, MMP11, CBLN3, MEPE, LOXL4, CTSF, TSKU, LEP, CCL25, IFNA10, COL13A1, CXCL1, MMP15, TNFSF13, IFNA4, MUC16, IFNW1, WNT6, TGM5, RSPO2, LGALS9C, MFAP4, MST1, REG4, VWCE, POMZP3, COL20A1, F2, MMP16, THBS2, SEMA3D, ADAM29, P3H1, IGFBP7, CCN6, MFAP5, SEMA3F, S100B, LTBP4, CPN2, IL3, SFTPA1, MEP1A, EPGN, HTRA1, ADAMTS7, MMRN2, AMELY, PCSK5, PRSS2, PARM1, CILP2, ITIH4, SERPINB9, TGM1, IGFBP4, LAMC3, CCL24, SDC3, NTN3, HHIP, MDK, MMP27, INS-IGF2, COLEC10, SERPINB13, BRINP2, TINAG, XCL2, LAMC2, VEGFB, FGF22, SFTPD, SEMA3B, S100G, PLG, S100A11, ANXA8L1, SEMA6A, MFAP2, OGN, FCN3, ADAM33, PLXNB3, FBN1, ADAMTS18, CELA2B, ANGPTL5, HCFC1, CTSC, GDNF, ADAMTS3, F9, CSF1, FREM1, VWA5A, RELN, VWA5B1, ANXA5, IL12B, COL6A5, SRPX2, ADAMTS1, IMPG2, FGF4, CXCL2, CLEC2B, PLXDC2, ANXA4, S100A7A, WIF1, IL10, PAMR1, INSL5, BMP10, SEMA4G, WNT10B, CHRDL1, NTN1, LEFTY1, MUC22, ADAM20, SERPINA12, LGALS2, FBLN1, SULF2, BMP6, CST9, LAMA3, HMCN2, PTN, NTN5, CTSL, GDF5, BMPER, NRG3, SERPINA3, IFNG, C1QTNF1, LIF, CST7, CSH1, ANXA3, CCL7, IFNA8, PF4V1, ADAMTS17, CCL28, MMP12, FGF21, CSF3, OSM, SERPINH1, WNT10A, COL19A1, SCUBE1, ADAMTS16, MMP10, BGN, HAPLN4, VEGFC, FLG, SERPINE3, CXCL14, AMH, EMILIN2, CILP, LGALS12, WNT8B, SERPINB3, THBS4, INHBB, KERA, HGFAC, SNED1, CLEC2L, ADAMTS10, IGFBP3, TNFSF9, CHRDL2, VWA3B, LTBP3, CCL1, BSPH1, CLEC12A, PLXNA3, COL22A1, COL4A1, IL13, CFC1, MMP2, POSTN, FGG, ANGPTL1, SEMA3A, ASTL, SPOCK3, CRELD2, ECM2, GPC3, CCL16, HMSD, GDF15, HYAL1, EMILIN3, COL9A1, MUC8, ADAMDEC1, COL8A1, TGM2, IGF1, KNG1, PODNL1, PLOD2, FST, CCL4, SFTPC, MATN3, CTSB, SFTPA2, SERPINC1, CLEC4M, COL23A1, COL26A1, TCHHL1, CLEC11A, SEMA4F, SLIT2, EMID1, COLQ, FGF23, LMAN1L, ITLN1, LGALS8, C1QL3, TNFSF4, HMCN1, ABI3BP, LOXL3, FGF11, CLEC4E, TGM3, COL17A1, OPTC, FCN2, COL6A2, TNN, ZP4, DHH, CLCF1, WFIKKN1, MEGF9, ADAMTS9, ITIH6, IL26, FBLN5, C1QL1, SCUBE2, PRSS1, CTSE, ANXA6, SFTPB, MMP1, ADAM8, CSPG5, LRG1, COL25A1, CELA2A, ADAM21, AREG, HABP2, S100A3, VWA5B2, PAPPA2, PGF, CST4, CLEC18B, GDF11, INTS6L, BTC, CCL18, RSPO4, COL10A1, COL1A2, GPC4, ZPLD1, CTSW, FGF12, GPC5, COL4A4, FLT3LG, PRG3, SEMA3C, PZP, HAPLN2, P3H3, IL25, PLOD1, EFEMP1, MMP26, ELSPBP1, IL36RN, REG3A, PPBP, FNDC7, COL28A1, CLEC5A, IGF2, CXCL11, TNC, BMP15, BMP8B, AGT, CTSK, KITLG, CCL11, SFTA2, IL7, WNT3A, ANGPTL7, ADAM19, MUC12, FGF1, ANXA2, HPSE, FGF3, SDC1, HPX, CST5, ITIH3, WNT7B, IL17D, COL4A5, SLPI, SPOCK1, IL1RN, IHH, EGFL7, FRZB, MEGF8, PCOLCE, SERPINB7, BRINP3, GRIFIN, CXCL13, NGF, CRHBP, FBLN7, IL17F, VEGFA, SERPINB10, GDF10, SEMA6B, MUC17, CTF1, VEGFD, GPC2, SEMA5A, TIMP1, CHADL, VWC2L, CLEC3B, SERPINA7, ADAM11, COL4A6, SMOC2, GDF6, EPYC, S100A1, SERPINA4, MMP23B, CRELD1, CELA3B, FRAS1, CRIPTO, SEMA3E, NGLY1, FGF19, CXCL9, PLXNB1, ADAM12, ADAMTS5, S100A13, GPC1, PLAU, CRLF1, IFNA7, ADAMTS8, LTA, IL6, HAPLN1, FN1, SPOCK2, CRNN, TLL1, C1QTNF2, SERPINB2, FGF2, LGALS9, F13A1, PF4, CXCL3, DMBT1, IL11, SDC2, FASLG, SERPINB6, INHBC, MMP20, ADAMTS14, SPAM1, FGF6, TNF, CLEC2D, COL6A3, IL36B, COL5A3, MUCL1, WNT11, CSH2, SPON2, ITLN2, PRELP, F10, VWF, FGF7, CLEC4A, SERPINI1, MASP1, LMAN1, MMP7, MATN2, CSTB, EDIL3, ELFN1, P4HA1, WNT5A, ADAMTS19, ADAM7, MUC5AC, SEMA3G, NRG4, ELN, CTHRC1, MUC5B, RSPO1, TGFA, SFRP4, ANXA8, CXCL10, TECTB, OTOL1, CNTF, FSTL3, SLIT3, PXDNL, WFIKKN2, C17orf58, MBL2, CLEC19A, CRLF3, SBSPON, SCUBE3, KY, ZP2, EDA, ACAN, TNXB, IFNA17, ADAM28, CCN4, CCL3, ANGPTL6, LGALS3, CCL4L2, SERPINB1, P4HA3, CST9L, PXDN, CCL23, FSTL1, CCL13, COL15A1, TGFB2, PDGFB, OGFOD2, CLEC1B, CDCP2, PDGFC, NODAL, NRG2, S100A8, CLEC3A, CCL21, SEMA4D, ANGPT1, CLC, FAM20C, LOX, TNFAIP6, LEFTY2, ADIPOQ, COL21A1, HSPG2, CLEC1A, WNT2, IFNA2, CLEC14A, LGI1, C1QTNF7, LGI2, SERPINI2, REG1B, C1QB, IFNA1, IFNA6, LGALS9B, CCL4L1, BMP7, HYAL3, VWC2, LOXL2, EGFLAM, WNT2B, MMP19, MFGE8, WNT9B, THSD4, HYAL4, KAZALD1, FGF5, GDF1, ADAM18, LGALS16, ASPN, CST6, OPRPN, THPO, S100A16, IL37, DSPP, IFNA21, PLXNC1, PSPN, CLEC4G, LAMA5, CLEC17A, MUC20, ANXA11, C1QTNF6, OIT3, FAM20B, LGALS4, VIT, IL1B, IFNA16, COL11A2, C1QL2, IGFBPL1, BMP8A, IL17C, XCL1, TPO, ISM1, NTNG1, SEMA6C, ADAMTS13, IL23A, IL18, IGFBP6, ADAM32, COL4A2, LTB, LGALS7, NELL2, BCAN, SMOC1, ZP1, ZP3, MEGF10, EGF, LAMA1, BMP1, ISM2, MATN1, COL5A2, CBLN4, LAMB2, COLEC11, EGLN3, PRL, MUC3A, FGL2, SERPIND1, FNDC8, MATN4, SPON1, ADAMTS4, THBS3, IL15, FGF17, CSTL1, CLEC12B, MUC7, FNDC1, SERPINA10, CCL22, CXCL5, WNT1, PDGFD, ADAM10, CXCL6, HAPLN3, CLEC4D, ADAM15, MFAP1, SERPINA1, SLIT1, GDF2, CPAMD8, SPARC, F12, CLEC18C, MUC21, SERPINB8, MUC6, OTOG, FBN2, MMP17, ITIH2, EGFL8, BMP4, COL12A1, DCN, WNT9A, A2M, PLXDC1, SFRP1, C1QTNF3, NDNF, INHBA, SDC4, PLXNA4, ANOS1, COL16A1, HTRA3, MMP25, SERPINE2, IFNK, SPARCL1, TNFSF13B, CLEC9A, MEGF6, CTSO, TGM4, TNR, LAMA2, INSL3, FCN1, CCL14, COL3A1, ANGPT4, CCL27, CLEC4C, COL14A1, ADAMTS12, TNFSF11, S100A2, FAM20A, CSHL1, GAS6, TGFB3, IL36A, S100A7, LTBP2, EMILIN1, CTSA, CCL26, PRG4, PLXNA1, EYS, REG3G, CCL19, PCSK6, MMP9, SERPINB11, CCN3, IL2, VWA3A, VWA7, PI3, PRSS3, S100A6, IGFBP5, INSL6, IL16, IL20, C1QL4, BMP5, PLXNA2, SERPINB4, IL24, ANGPTL4, MUC1, CCN5, LUM, COMP, LGALS13, CD209, TECTA, VTN, SERPING1, F7, DPT, COL6A1, GDF7, RPTN, CCL8, PLXND1, REG1A, ADAMTSL2, IGSF10, SEMA4C, SEMA4A, CELA1, INHA, IL34, TNFSF10, COL1A1, GH2, SERPINB12, COL2A1, IFNA13, SERPINA6, VWA1, ADAMTS2, CRISPLD2, COLEC12, FGB, S100A5, SULF1, P3H2, GLDN, ADAMTSL3, FLG2, CD109, S100A4, PLAT, COL18A1, MEP1B, SEMA5B, TIMP4, TNFSF15, IL5, LAMB4, FREM3, MUC4, SPP1, TSPEAR, LGI4, CSTA, ANXA7, NID1, FGA, CCL17, CLEC7A, C1QC, TGFBI, ADAM9, EGFL6, SEMA7A, TGM6, IL19, FGFBP3, TINAGL1, GDF9, CCBE1, ADAMTS15, TNFSF18, C1QTNF9, MMP28, GH1, HRG, FGL1, PODN, PRSS12, FGFBP1, FGF14, MUC2, THBS1, FGF20, BMP3, TCHH, IL1A, COL7A1, TNFSF8, ADAMTS20, HBEGF, MMP8, HYAL2, ADAM2, SERPINA11, CCN2, CXCL8, MEGF11, GDF3, CBLN2, IL22, CCL2, PLXNB2, SFRP5, CFC1B, CST3, SERPINF2, PRG2, S100P, CHRD, INS, ANGPT2, HPSE2, CRIM1, TLL2, CXCL12, CLEC6A, LAMB3, CBLN1, S100A10, COL24A1, ANXA10, COL5A1, PAPLN, MMP13, C1QA, MMP21, ECM1, EGLN1, EREG, COL27A1, P4HTM, SRGN, SRPX, SERPINA2, CTSS, C1QTNF8, ADAMTSL1, CTSV, PLOD3, ESM1, ADAM23, AMBP, C1QTNF4, OGFOD1, SERPINB5, EFEMP2, S100A14, IL4, COL11A1, NID2, F13B, HGF, FMOD, LTBP1, SERPINA5, VWA2, NTN4, ADAMTSL5, VWDE, DMP1, GREM1, WNT3, EGLN2, C1QTNF9B, NTF4, EBI3, MASP2, COL9A2, CCL3L3, CLEC2A, IL38, COL6A6, A2ML1, SEMA4B, ST14, FGFBP2, ELANE, CTSH, TNFSF14, IL36G, COL8A2, MXRA5, SEMA6D, CELA3A, KCP, MMRN1, RSPO3, IL9, LAMC1, LGALSL, CTSD, MMP3, COL9A3, S100Z, CLEC10A, MGP, ADAM22, TGM7, AEBP1, AMELX, ANXA9, ZFP91, BDNF, SERPINF1, IGFALS, FGF16, CSF2, SVEP1, OMD, NELL1, PAPPA, COCH, PIK3IP1, LGI3, BMP2, BGLAP, CCL5, HTRA4, CLEC4F, ELFN2, FBLN2, AGRN, WNT7A, IFNA14, LGALS14, EMCN, CST8, NRTN, HCFC2, ADAMTS6, TNFSF12, SERPINA9, LPA, CST2, OVGP1, CLEC18A, CX3CL1, NPNT, ITIH5, FGF8, S100A12, IGFBP1, WNT4, CCN1, ADAM30, LAMA4, IL12A, IFNB1, WNT5B, NRG1, NTF3, ANXA1, MFAP3, EPO, MMP24, COL4A3, CRISPLD1, FGF13, SFRP2, SERPINE1, HRNR, NYX, TIMP2, CST1, P4HA2, LOXL1, ARTN, CTSZ, SHH, WNT8A, C1QTNF5, INHBE

Column: 12935_2023_3061_MOESM5_ESM.xlsx-Sheet1-Supplementary_Table_6_Gene_list_and_coefficient
Caption: group had significantly worse OS and PFS in different cohorts (Fig. 3C, Supplementary Fig. **S5**)  Supplementary Material 5
Genes (14): WNT9A, TGM7, CST6, LTA, COL8A2, LOXL4, CXCL13, PLXNA1, PAPPA, MGP, NYX, HCFC2, CXCL11, SERPINA10
